Paper: PMC6591045
Source: Rummagene, which extracts columns of genes from supplementary tables. Genes are given as human symbols even where the study used another organism, and not in the table's order.

Column: v1.xml-Table_2-Analyte
Genes (11): CCL20, CCL5, EPO, IL10, IL13, IL17A, IL18, IL2, IL5, IL7, VEGFA
